Gene lists read by software from the paper's tables and supplementary files (Rummagene). Names were converted to human gene symbols, whatever the organism studied; row order is not kept.

Genes (171): AIF1, COX15, OLFML3, GC, RIMS2, CTSB, SUPV3L1, EOLA1, IFIT1, SERPINC1, AKR1B10, BAG6, MTCH1, LSP1, ARHGAP45, SFRP4, BAZ1A, ITSN1, FGB, SPG11, SDC4, MICOS10, ITGAM, IGFBP4, IFI16, ADIPOR1, SYK, NT5M, LBP, ALPK3, NOTCH4, PCDH7, BTK, NEFL, ITGA2B, TSHZ1, APOBR, PIK3IP1, TMEM163, COL1A2, RAB1A, VTN, NCF1, APOH, FLCN, NLGN1, RGP1, THBS1, CHST14, CASP1, LMOD1, CSF2RA, FCGR1A, SERPINF1, FAM168B, PRG4, UBE2Q2, CLIC1, PRPH, ITIH1, ACYP2, ARHGAP25, BLMH, S100A11, FGFRL1, CD109, STX12, SMURF2, C6, SERPINA10, FBP1, ACY3, PDLIM1, SPTA1, CD180, PCOLCE, HTR1B, GDF15, PKLR, TYMP, AMBP, DOCK11, GLA, HRG, KLKB1, PTGDS, CPN2, SERPIND1, NDUFA9, TMEM39B, LTF, PLCD1, F2, DGKI, APCS, PRKD3, PLG, RETSAT, TSSC4, IFI30, TRAPPC8, CTSC, BSG, UGP2, TMEM160, ISLR, SYNGR3, FGA, PGK2, SPINT1, LMTK2, AZGP1, NIT2, VIM, RILP, ADA2, S100A6, AFM, S100A10, MRPS27, CFAP52, U2SURP, DOK3, S100A9, SCAMP2, CPB2, JCHAIN, IRAK4, APOC1, SPTLC1, KLHL13, TMOD3, VDAC1, GRN, MMP2, STC1, LGALS3, F10, CLMN, CETP, NUP93, GRID2IP, CCDC50, WHRN, LEP, RAD1, GP1BB, ASAH1, BLZF1, PLCG2, DNASE2, ESS2, SYT3, PSMB10, SPRING1, HPX, DHRS3, TPPP, CLU, NOP58, ASCC2, ITIH3, DAP, MPO, SUB1, C4BPA, SLC19A2, ABCD4, IGSF6, LY75, AAK1
Column: JEV2-14-e70110-s001.docx-5-Protein_information_1

Paper: PMC12183388
